Gene lists read by software from the paper's tables and supplementary files (Rummagene). Names were converted to human gene symbols, whatever the organism studied; row order is not kept.

Genes (5): CEL, CFTR, MORC4, PRSS1, PRSS2
Column: v1.xml-Table_1-Unnamed_0

Paper: PMC13725967
